Paper: PMC12518127
Source: Rummagene, which extracts columns of genes from supplementary tables. Genes are given as human symbols even where the study used another organism, and not in the table's order.

Column: 41388_2025_3557_MOESM15_ESM.xlsx-Gene_Lists-UM-UC5
Genes (1084): ABCB1 ABCC1 ABCC3 ABCD3 ABCF3 ABI1 ABLIM1 ABLIM3 ACAP1 ACBD5 ACE2 ACIN1 ACSL1 ACSL3 ACSL5 ACTB ACTBL2 ACTC1 ACTN4 ACTR1A ACTR2 ACTR3 ADAM10 ADAM9 ADAR ADD1 ADNP ADRM1 AFAP1 AGFG1 AGTRAP AHCTF1 AHCY AHNAK AHR AHSG AIFM1 AIMP2 AKAP8 AKAP8L ALCAM ALDH3B1 ALDOA ALPP ALYREF AMOTL1 AMOTL2 ANK3 ANO6 ANXA9 AP2A1 AP2A2 AP3D1 APOA1 APOH ARCN1 ARFGAP1 ARFGAP2 ARHGAP21 ARHGAP23 ARHGEF17 ARHGEF2 ARHGEF5 ARPC1A ARPC1B ARPC2 ARPC4 ARPC5L ASPH ATAD1 ATAD3A ATG4C ATL2 ATP1A1 ATP1B3 ATP2A2 ATP2B1 ATP2B4 ATP5F1B ATP5F1C ATP5F1D ATP5IF1 ATP5MJ ATP5PO ATP7A ATXN2L AURKB B2M B4GALT4 BAG2 BAG3 BAG6 BAIAP2 BAIAP2L1 BANF1 BASP1 BAZ1B BCAM BCKDK BCLAF1 BMS1 BOP1 BRIX1 BSG BST2 C19orf33 C1QBP C1orf21 CACYBP CAD CALML3 CALU CANX CAP1 CAPG CAPN1 CAPNS1 CAPRIN1 CAPZA1 CAPZA2 CAPZB CASK CAST CAV1 CBX5 CCDC136 CCDC47 CCDC88A CCDC88C CCNYL1 CCT2 CCT3 CCT4 CCT5 CCT6A CCT7 CD151 CD180 CD2AP CD44 CD46 CD47 CD59 CD9 CDC20 CDC42 CDC42BPG CDC42SE1 CDC42SE2 CDH1 CDH3 CDK1 CEBPB CELSR2 CEMIP2 CEP350 CERS2 CFL1 CGN CHCHD3 CHD4 CHERP CHMP2B CHMP4B CHP1 CHTOP CIRBP CKAP4 CKAP5 CLASP1 CLCC1 CLIP2 CLTA CLTB CLTC CMPK1 CNBP CNOT12 CNP CNTNAP1 COBLL1 COL1A1 COMT COPA COPB2 CORO1B CORO1C CORO2A CORO2B COX4I1 COX5A COX6A1 COX6B1 COX6C CPSF6 CPT1A CREBBP CSTF2 CTNNA1 CTNNA2 CTNNB1 CTNND1 CTPS1 CTSD CTTN CUX1 CXADR CYBA CYBRD1 CYFIP1 CYRIB DAAM1 DAPK3 DBN1 DCAKD DCTN1 DDOST DDRGK1 DDX17 DDX19B DDX21 DDX27 DDX39A DDX3X DDX41 DDX46 DDX5 DDX52 DERL1 DHCR7 DHX15 DHX9 DIAPH1 DKC1 DKK1 DLG1 DLST DMD DNAH12 DNAJA1 DNAJA2 DNAJA3 DNAJB11 DNMBP DOCK7 DSG2 DSP DYNC1H1 DYNC1I2 DYNC1LI2 DYNLRB2 EBAG9 EDF1 EEF1A1 EEF1B2 EEF1D EEF1G EFHD2 EFNB1 EGFR EHBP1L1 EHD1 EIF2A EIF2S1 EIF2S3 EIF3A EIF3B EIF3C EIF3H EIF3I EIF3J EIF4A1 EIF4B EIF4G1 EIF4G2 ELAVL1 ELOVL1 EMD EML4 ENG ENO1 EPB41 EPB41L1 EPB41L4B EPCAM EPHA2 EPPK1 EPRS1 EPS8 ERBB2 ERC1 ERMP1 ERP44 ESYT1 ESYT2 ETFA ETV3 EVPL EWSR1 EZR F11R FAF2 FARP2 FASN FAT2 FAU FBL FBLN1 FDFT1 FGFBP1 FHL2 FHOD3 FKBP2 FLII FLNA FLNB FLOT1 FLOT2 FLVCR1 FNDC3B FOXK1 FRMD4A FUBP1 FUBP3 FUNDC2 FUS FZD6 G3BP1 G3BP2 GALNT2 GANAB GAPVD1 GIGYF2 GIPC1 GLUD1 GLUL GNA11 GNA12 GNAI1 GNAI2 GNAI3 GNAQ GNAS GNB1 GNB2 GNG12 GNG5 GNL3L GNS GOLGA2 GOLGB1 GOSR1 GPC1 GPRC5A GSE1 GSN GTF2I GTF3C1 GTPBP4 H1-0 H1-10 H1-2 H1-3 H1-4 H1-5 H2AC21 H2AC6 H2AC7 H2AX H2AZ2 H2BC12 H2BC18 HADHA HADHB HDAC3 HDGF HFE HINT1 HIP1R HLA-A HLA-C HMGA1 HMGB1 HMGN1 HMGN2 HMGN3 HMOX2 HNRNPA0 HNRNPA1 HNRNPA2B1 HNRNPA3 HNRNPD HNRNPF HNRNPH1 HNRNPH3 HNRNPK HNRNPL HNRNPM HNRNPR HNRNPU HNRNPUL1 HNRNPUL2 HP1BP3 HPCA HSD17B4 HSP90AA1 HSP90AB1 HSPA1L HSPA4 HSPA5 HSPA8 HSPA9 HSPB1 HSPD1 HSPH1 IGBP1 IGF1R IGF2R IGSF3 IL1RAP ILF3 IMMT INA INF2 IQGAP1 ITGA2 ITGA3 ITGA6 ITGAV ITGB1 ITGB3 ITGB4 ITGB5 ITGB6 ITPR3 ITPRID2 ITSN2 JUP KANK1 KCMF1 KHDRBS1 KHSRP KIAA1217 KIAA1671 KIDINS220 KIF11 KIF13B KIF14 KIF5B KLRG2 KPNB1 KRAS KRT10 KRT13 KRT15 KRT17 KRT18 KRT19 KRT2 KRT4 KRT5 KRT6A KRT7 KRT73 KRT75 KRT79 KRT8 KRT80 KRT86 LAD1 LAMB3 LAMC2 LAMP1 LARP1 LARP4 LASP1 LBR LETM1 LGALS1 LGALS3BP LIMA1 LIMCH1 LIN7C LLGL2 LMNA LMNB1 LMNB2 LMO7 LNPEP LPCAT1 LRCH4 LRPAP1 LRRC47 LRRC59 LRRFIP2 LSR LUC7L2 LUZP1 LYN LYPD3 LZTS2 M6PR MACF1 MADD MAGED2 MAGI1 MAN1A1 MANBAL MAP4 MAP7 MAP7D1 MARCKS MARK2 MARK3 MATR3 MBOAT7 MCEE MCM7 MDFIC MDK MET MFF MFSD6 MICALL2 MINAR1 MINK1 MKI67 MLF2 MMEL1 MMP14 MPP7 MPRIP MPZL1 MSN MT-CO2 MT2A MTCH1 MTDH MTHFD1 MTUS1 MUC4 MYCBP MYCBP2 MYH10 MYH14 MYH7B MYH9 MYL6 MYO18A MYO1B MYO1C MYO1D MYO6 MYOF N4BP3 NAP1L1 NAPA NAPG NCKAP1 NCOR2 NDUFA2 NDUFA5 NDUFAF2 NDUFB10 NDUFB4 NDUFS1 NDUFS3 NDUFS6 NEXN NHERF1 NHERF2 NHSL3 NOC2L NOLC1 NOM1 NONO NOP2 NOP56 NOP58 NOS1AP NPDC1 NPM1 NPTN NRAS NRP1 NSF NT5E NUCLEOLIN NUDT21 NUFIP2 NUMA1 NUMB NUP214 NUP93 NUP98 NXF1 OAS3 OAT OBSL1 OCIAD1 OCLN OPA1 P4HB PA2G4 PACSIN3 PAK2 PARD3 PARK7 PARP1 PAWR PBXIP1 PCBP1 PCBP2 PCDH1 PCDH7 PCM1 PCNA PCYT1A PDCD6IP PDIA4 PDIA6 PDLIM1 PDLIM7 PES1 PFKL PFKP PGAM5 PGBD2 PHF5A PHGDH PHIP PHLDA1 PHLDA2 PHLDB2 PI4K2A PICALM PIP4K2A PIP5K1A PKP2 PKP3 PKP4 PLAUR PLCD3 PLEC PLEKHA5 PLEKHA6 PLEKHA7 PLEKHG3 PLOD1 PLP2 PLXNA1 PLXNB2 PML PNN PODXL POF1B POLDIP3 POM121C POR PPA1 PPFIA1 PPFIBP1 PPHLN1 PPIA PPL PPP1CA PPP1R12A PPP1R13L PPP1R18 PPP1R2 PPP1R9A PPP1R9B PPP2CB PRDX1 PREB PRKAA1 PRKAR2A PRKCA PRKCD PRKD2 PRKDC PRPF6 PRRC2B PSAP PSEN1 PSMA1 PSMC2 PSMC3 PSMD2 PSME1 PSME2 PSME3 PTBP1 PTBP3 PTDSS2 PTGES PTGES2 PTGFRN PTK7 PTMA PTPN13 PTPN14 PTPRK PTRH2 PUM1 PVR PXN RAB10 RAB11A RAB11FIP1 RAB11FIP5 RAB12 RAB13 RAB14 RAB1A RAB1B RAB21 RAB25 RAB2A RAB35 RAB5A RAB5C RAB6A RAB7A RAB8A RAC1 RACGAP1 RAD50 RAI14 RALB RALY RAN RANBP1 RANBP2 RAP1B RAP2B RASSF7 RAVER1 RBFOX1 RBM17 RBM25 RBM28 RBM3 RBM39 RBMS2 RBMX RCC1 RCN1 RCN2 RDH14 REEP5 REPS1 RER1 RFC4 RHOA RHOG RNGTT RNH1 RPA3 RPL10 RPL10A RPL11 RPL12 RPL13 RPL13A RPL14 RPL15 RPL17 RPL18 RPL18A RPL19 RPL21 RPL22 RPL23 RPL23A RPL24 RPL26 RPL27 RPL28 RPL29 RPL3 RPL30 RPL31 RPL32 RPL34 RPL35 RPL35A RPL36 RPL36AL RPL37 RPL38 RPL4 RPL5 RPL6 RPL7 RPL7A RPL8 RPL9 RPLP2 RPN1 RPS10 RPS11 RPS12 RPS13 RPS14 RPS15 RPS16 RPS18 RPS19 RPS2 RPS20 RPS21 RPS23 RPS24 RPS25 RPS27 RPS27A RPS27L RPS28 RPS29 RPS3 RPS3A RPS4X RPS5 RPS6 RPS8 RPS9 RPSA RRAS2 RRBP1 RRP12 RRP15 RRP8 RSL1D1 RUVBL1 RUVBL2 S100A14 S100A16 SACK1A SACK1B SACK1D SACK1H SACM1L SAFB SCAMP1 SCAMP2 SCAMP3 SCARB2 SCD SCEL SCFD1 SCRIB SDC4 SDF2 SDF2L1 SDHA SEC16A SEC22B SEC24C SEC61B SEC63 SENP1 SEPTIN11 SEPTIN9 SERBP1 SERF2 SERPINH1 SET SF1 SF3A2 SF3B1 SF3B2 SF3B5 SFN SFPQ SGPP1 SH3KBP1 SHROOM3 SIPA1L1 SIPA1L3 SLC12A2 SLC12A6 SLC16A7 SLC1A5 SLC25A1 SLC25A5 SLC30A1 SLC38A2 SLC39A7 SLC3A2 SLC44A1 SLC7A1 SLC7A5 SLC9A1 SMARCA4 SMC1A SMC2 SNAP23 SNAP29 SNAP47 SND1 SNRNP200 SNRNP70 SNRPA SNTB2 SOD1 SON SPATS2L SPCS2 SPECC1 SPECC1L SPINT2 SPPL2A SPTAN1 SPTBN1 SPTBN2 SPTLC1 SQSTM1 SRGAP2 SRP14 SRP19 SRPRB SRRM1 SRRM2 SRSF1 SRSF3 SRSF4 SRSF6 SRSF7 SRSF9 SSBP1 SSR3 SSR4 SSRP1 ST14 STAU1 STIM1 STIP1 STK24 STUB1 STX12 STX3 STX4 STX7 STX8 STXBP1 STXBP3 SUCLG1 SUPT16H SURF6 SVIL SYNE2 SYVN1 TACSTD2 TAF15 TANC2 TAP1 TAPBP TARDBP TBC1D24 TBL2 TC2N TCF12 TCOF1 TCP1 TECR TES TFG TFRC THBS1 THRAP3 TIMM13 TIMM44 TIMM50 TIMM9 TJP1 TJP2 TJP3 TLE3 TLN1 TLR7 TMCO1 TMED10 TMEM109 TMEM134 TMEM184B TMEM230 TMEM237 TMEM245 TMEM41B TMOD1 TMOD3 TMPO TMSB10 TMUB1 TMX1 TMX2 TMX3 TNFAIP2 TNS4 TOLLIP TOM1L2 TOP1 TOR1AIP1 TP53 TPBG TPD52 TPD52L1 TPD52L2 TPM1 TPM3 TPM4 TRA2B TRAFD1 TRAM1 TREX1 TRIM21 TRIM28 TRIM29 TRIOBP TRMT112 TUBA1C TUBA4A TUBB TUBB2A TUBB3 TUBB4A TUBB4B TUBB6 TUBG1 TUFM TXNDC5 TYW5 U2AF2 UACA UBA5 UBA52 UBAC2 UBAP2L UBXN4 UNC45A UPF1 UQCRC1 UQCRC2 UQCRH USO1 USP54 USP6NL VAMP3 VAMP8 VANGL1 VAPA VAPB VCP VGLL1 VMA22 VPS13C VTA1 VTN WASF2 WDR43 WFS1 XPR1 XRCC1 XRCC5 XRCC6 XRN2 YAP1 YBX1 YES1 YIPF3 YIPF5 YTHDF2 YWHAB YWHAQ ZC3HAV1 ZDHHC5 ZFP36L1 ZFP91 ZFR ZNF185 ZNF436 ZNRD2 ZW10

Column: 41388_2025_3557_MOESM15_ESM.xlsx-Gene_Lists-UM-UC9
Genes (254): ABLIM1 ACAP1 ACSL5 AGRN AHNAK2 AKAP13 AKAP8 ALPP ANKLE2 ANKS1A ANXA11 ANXA2 AP2A2 API5 APLP2 ARHGAP29 ARL15 ARL6IP5 ARPC5 ATAD3B ATP11A ATP5PF ATP5PO BAG3 BANF1 BET1 BLTP1 BYSL C12orf57 CA9 CALML3 CALR CALU CARD6 CCT7 CD58 CD9 CDC37 CDKL5 CELSR2 CETN2 CFL1 CHMP2B CLASP1 CLCC1 CLTA CNOT2 COX5A CREBBP CUEDC1 CYB5A CYB5R1 DBN1 DCAKD DDX17 DDX41 DDX46 DECR1 DIAPH3 DMBT1 DNAJC11 DNM1 DSP DYNC1I2 ECE1 EIF3I ENPP1 EPS8L2 ERMP1 FAF2 FDFT1 FHOD3 FLNA FRK FXR2 GATAD2B GLUD1 GLUL GNAI1 GNAI2 GNAI3 GNAQ GNB1 GTF3C1 H1-0 H1-4 H2AC21 H2AC6 H2BC12 H2BC21 HADHA HLA-C HMCN1 HMGN3 HNRNPA3 HNRNPF HNRNPR HNRNPUL1 HRNR HSD17B12 HSPA2 HSPG2 IGFBP3 IGSF3 IK IL6ST INPP5A INSR ITGA5 ITGA6 ITGB4 ITPR1 KIF20B KPNB1 KRT1 KRT10 KRT9 KRTCAP3 LAMA5 LAMC1 LAMP1 LGALS1 LMAN2 LRCH3 LUZP2 LY6D LYN MACROH2A1 MAP7D3 MARCKS MAVS MDK MFSD1 MICAL2 MKI67 MT-CO2 MUC4 MYH10 MYH14 MYO5C MYOF NDRG1 NDUFA13 NDUFA5 NDUFB4 NDUFS1 NDUFS6 NHERF1 NHERF2 NME1 NOS1AP NPC1 NRP1 NSF NUP210 OSBP PA2G4 PALS1 PARP1 PBXIP1 PCBP2 PDIA6 PET100 PHIP PHLDB1 PHLDB3 PI4K2A PLOD1 POF1B PON2 PPM1H PPP1R18 PRKCA PROM2 PTGES PTGFRN PTPN14 RAB2A RAB6A RAP2C RBM39 RDH14 REEP6 RFFL RNASE4 RNF123 RNF126 RPL13A RPL27 RPL27A RPLP0 RPLP1 RPN1 RPS13 RPS15 RRAS2 RTN4 RUVBL1 RUVBL2 RXRA S100A10 S100A11 S100A16 S100A4 SCAMP1 SCCPDH SDHA SDHB SEC61A1 SEC61B SEC63 SF3B1 SFT2D2 SLC16A1 SLC25A3 SLC25A46 SLC25A5 SLC37A2 SLC39A6 SLC9A6 SLITRK6 SMC3 SORBS1 SORT1 SPINT2 SPIRE1 SPTLC1 ST14 STARD13 STRN3 STX8 STYK1 THEM6 TINAGL1 TLR7 TMC4 TMCO1 TMED10 TMEM205 TMX3 TREX1 TRIM29 TSLIG3C TUBB TUBG1 UACA UBAC2 UBAP2L UPK1B UQCRC1 VTI1A WDFY1 ZMPSTE24 ZW10

Column: 41388_2025_3557_MOESM15_ESM.xlsx-Gene_Lists-UM-UC5_and_UM-UC9_Overlap
Genes (135): ABLIM1 ACAP1 ACSL5 ADGRE5 AKAP8 ALPP AP2A2 ATP5PO BAG3 BANF1 CALM1 CALML3 CALU CCT7 CD9 CELSR2 CFL1 CHMP2B CLASP1 CLCC1 CLTA COX5A CREBBP DBN1 DCAKD DDX17 DDX41 DDX46 DSP DYNC1I2 EIF3I ERMP1 FAF2 FDFT1 FHOD3 FLNA GLUD1 GLUL GNAI1 GNAI2 GNAI3 GNAQ GNB1 GTF3C1 H1-0 H1-4 H2AC21 H2AC6 H2BC12 HADHA HLA-C HMGN3 HNRNPA3 HNRNPF HNRNPR HNRNPUL1 HSPA1A IGSF3 ITGA6 ITGB4 KPNB1 KRT10 LAMP1 LGALS1 LYN MARCKS MDK MKI67 MT-CO2 MUC4 MYH10 MYH14 MYOF NDUFA5 NDUFB4 NDUFS1 NDUFS6 NHERF1 NHERF2 NOS1AP NRP1 NSF PA2G4 PALM2AKAP2 PARP1 PATJ PBXIP1 PCBP2 PDIA6 PHIP PI4K2A PLOD1 POF1B PPP1R18 PRKCA PTGES PTGFRN PTPN14 RAB2A RAB6A RBM39 RDH14 RPL13A RPL27 RPN1 RPS13 RPS15 RRAS2 RUVBL1 RUVBL2 S100A16 SCAMP1 SDHA SEC61B SEC63 SF3B1 SLC25A5 SPINT2 SPTLC1 ST14 STX8 TLR7 TMCO1 TMED10 TMX3 TOMM70 TREX1 TRIM29 TUBB TUBG1 UACA UBAC2 UBAP2L UQCRC1 ZW10
